Paper: PMC5517520 (part 23 of 64)
Source: Rummagene, which extracts columns of genes from supplementary tables. Genes are given as human symbols even where the study used another organism, and not in the table's order.

Column: 41598_2017_5960_MOESM5_ESM.xlsx-Supplementary_Table_5-Unnamed_152
Caption: (PKSP) search to identify novel putative substrates of these kinases. The resulting search produced 1234**5**  Supplementary Table 5
Genes (1419): CCSER1, ZNF451, PRDM14, FCRLA, TUT1, DEAF1, ATG9B, ANO8, FAM110D, ARHGAP40, CCDC142, BSN, KIF4A, SYCP2L, RSBN1L, FOXD4L6, MKX, ADAMTS19, PLXNA3, RRBP1, SH3GLB2, ABL1, RAPH1, MUC7, CENPF, C7orf25, RSAD2, IKZF3, EHMT1, ACD, JPH3, TRDN, FARP2, SP2, MACF1, EFS, HOMEZ, CRACDL, IGFBP5, TBC1D17, LRRK1, ANK2, PICALM, IGF2BP2, ABHD17C, CCDC177, ZNF831, UTP14A, ACACA, FOXC2, TMEM161A, MNMIP1, RNF10, CIPC, TEDC1, CIROZ, REXO1, BAG6, MUC5B, BPIFB1, SAXO6, CASZ1, C3orf70, GPR153, NPAS1, EXD3, MS4A3, ZNF648, BORA, MAMSTR, KAT14, FOS, ZNF687, SERPINB6, ARHGEF35, FCRL6, ARFGEF2, ZNF467, DPYSL2, ENO4, SPATA31F1, NUP62, DNAH10, BNIP2, C10orf95, ZC3H12B, JPH4, CLMN, RERE, UBAP2, MEGF9, FBXO42, TSC2, OGA, ARHGAP35, TGFB1I1, BBS2, SLC4A1AP, AP2A1, ZFPM1, C4B, ARHGAP33, MAP3K5, SOX12, PMM2, PCNX4, MAPK8IP2, C11orf24, SALL3, PNPLA2, EGR2, LIG1, CALCOCO1, MAP10, GALNT10, NOP58, XYLB, SYNE1, PDPK1, TCF20, SIX2, GUCY1A2, SETD5, RASSF7, CABYR, ODAD4, SH3RF1, MMP14, FMN1, ARHGEF5, KIRREL2, RIMS2, GPR179, TRNP1, ANKRD31, ATP6V1B1, CDH6, CCDC71, SPATA21, TNRC18, NECTIN4, CBLB, TRIM37, NUP214, SPATA31A7, PRR23C, PDZD2, CRISP2, PRG4, TPGS2, GLYATL1, CCN4, NFKB1, AHCTF1, TCF7L1, MED13, PWWP3B, RIF1, CD320, LSM14B, KLF11, PITPNM3, GRIP2, RAB11FIP5, PHF21B, MNT, PTF1A, DNAH11, GPATCH3, ARHGDIA, MYO18A, GCSH, GIGYF2, CENPV, MACROH2A2, MCIDAS, ARHGAP20, POLDIP3, RCSD1, PODNL1, TSC22D1, DENND3, EHBP1L1, COL14A1, NFKBIB, SF1, LAYN, HS3ST4, XKR8, ASPSCR1, POU6F1, PTCH2, SALL2, C4B_2, GPS1, INSM1, UBTF, SENP6, PHRF1, MYC, PCED1B, KMT2B, USP8, KANSL1, ARHGEF4, UBE2S, CILP, CSMD3, PIK3R2, MLNR, NSUN4, SIK3, SREBF1, SHISA6, DMAC1, TRPC1, TNRC6C, LIG3, NCAPG, FAM53C, VWC2, DNAH7, FOXD4L3, EPHA5, CCDC88B, PKNOX2, ENTPD4, MAPK8IP3, DYNC1LI1, PCIF1, CALD1, TBC1D4, PER2, CD68, NACAD, NPAS2, LMO7, EPS8, FZR1, POLD3, TTF1, NAV3, PUSL1, BICRA, SYTL2, ZNF335, GRIN3A, AGRN, SETX, BCKDHA, AKIRIN2, PRKCG, NEURL1B, YJU2, SYNJ1, ETV5, PYHIN1, BRD8, PAK4, INTS7, TLE3, TMEM132D, NKX2-5, ATG2B, ADGRG4, AKAP6, FBRS, EARS2, ZNF574, SKIL, SLFN12L, MAP3K1, RBM26, KIFC3, PPP2R5B, CHRNA2, CKMT2, PPP1R3F, CORO7, SH3KBP1, ZNF629, RBM15B, SIGLEC12, ZC3H4, PTBP2, BABAM1, TNRC6B, PLEKHO1, OBSL1, MZF1, SYNPO, NFATC3, BCL7A, DOCK8, KCNB2, MUC4, RARB, ATXN2, STK32C, NCOR2, TREML4, ENAH, PRKCSH, QTRT1, KRT8, KIAA2013, NT5M, REST, TMTC3, FDPS, CAMTA2, PCNT, SLC7A10, ARRDC4, PFKFB3, RPS6KB1, BICC1, SPEG, GPSM3, ALPK2, MTBP, RPAP1, RABEPK, MUC2, CHRNA10, SOBP, TRIOBP, PRMT2, AGFG2, CDK12, GARRE1, CFAP46, DYNC1H1, ZP1, BCORL1, NAGPA, NBEAL2, SHC1, ARRDC3, CNOT12, RTN4, CUL9, ARHGAP44, PRR30, ARMH3, GRID2IP, MCM6, SOX30, PPARA, SPOCD1, SGSM1, FOLR2, SLAIN2, TENM2, FSCB, BAHD1, ORC1, HEATR3, TSC1, ZC3H3, WIPF3, HUWE1, BCL11B, AHCYL2, MPRIP, MICALL1, CIART, GABBR2, TMPRSS15, PKD1, PEX10, NECAP1, PHACTR3, PEX12, CYP21A2, MEPCE, NCOR1, EXTL2, SEM1, SYT5, WWP2, ZNF318, DNM3, MYO9A, BIRC6, GGN, GMEB2, SALL1, RFX4, MACO1, RHCG, SALL4, CEP170B, ZNF48, ZNF835, MEIS3, SLC4A11, TRABD2B, EPB41L1, BAIAP2L1, CCDC51, LRP2, NPC1, RC3H1, LDB3, PEAK1, NCAPH, TMEM145, MYO7A, CDK13, NEURL4, SAFB2, SLC41A1, PLEKHG2, MAMLD1, RFTN2, MDC1, JSRP1, ARID5A, ZBTB4, TMEM62, GTSE1, PPP1R37, PPP2R5E, CTDSPL2, CCNE1, PBX4, RYR1, GAP43, PPARGC1A, KMT2E, SPATA31D4, POF1B, SNX19, TTN, CREG2, LY6G5C, UBAP2L, PCNX3, CX3CL1, ASIC4, RNF213, DNM2, DPEP3, GPHN, FLII, L3MBTL3, TERT, MRGBP, NFIB, ARHGEF15, NFATC4, CXADR, POLR1G, HERC2, KLF16, TAGAP, RPS6KB2, RFXANK, ARAP3, MAX, LMNTD2, CD160, PXK, VWCE, PLEKHA6, MBD2, PPP1R16A, PHF23, HNF1A, SEMA6A, SORBS1, DCP2, BCL2L11, FRYL, VWA5B2, B3GALT4, ARG2, SLC23A3, ZPBP, C10orf90, RENBP, STIP1, SPATA31C2, JRK, CISH, CACNA1G, CRB1, HIF3A, TESK1, HCN2, SH2D3C, MTM1, ADNP2, TEX14, GPT, RASGRP1, PLEKHN1, DPYSL3, CKMT1B, AJM1, ADAM11, TLE2, GFI1B, TFR2, TSPYL2, CD55, PDCD6IP, PCGF2, NCAN, ZNF653, SRCAP, PTPN23, KIAA0586, CHD7, SLC27A3, ARRB2, NOTCH2, GARIN2, SASH3, ZNF408, CIAPIN1, SUMO1, HCN4, SMTNL2, ZNF7, WASL, PACSIN3, CHD8, SOX4, FAM193A, CRACD, BSDC1, MUC16, UBL7, KBTBD11, KIF26A, PRR23D2, PTPN5, ECSIT, POU2F1, TPRX1, PALM, IZUMO4, DLAT, REXO4, ZNF469, RAD51D, IRAK1, KCNC2, ZBTB7B, SDHAF2, KIF13B, KCNH3, CCDC74B, INPP5J, TMEM235, CACNA1C, STMN1, PSMB10, APP, GMEB1, DDHD1, TMEM200B, NHSL1, MBD5, RASIP1, TMEM132A, BEST4, EPN1, CPEB3, E2F8, TMEM132E, PAN3, EIF4G3, SMARCAL1, KCNV2, DRD4, MECOM, EP400, PKP3, PZP, SLC67A1, MYPN, CD164, AEBP1, CD79B, AMZ1, THBD, RIMBP3B, DNAAF3, LIMA1, PROSER2, PARP15, CRIP3, DCTN1, ESRRB, TANGO6, SLC16A11, MYO15B, FRMD5, ITGB7, CLASP2, GNPTG, GLIS1, HELZ, GTF3C2, PLCE1, LACRT, CENPB, RPA1, NR4A1, TRIM46, MICALL2, CC2D1A, CIC, ARID4B, SLC34A1, PDLIM2, KDM4B, UBE2O, ZEB1, NPIPB7, ZDHHC12, C6orf132, CRH, TMEM201, TANC1, TNK2, COL12A1, DENND2B, TAMALIN, HES2, MYCL, PLEKHH1, EBF4, AP2A2, FBXW9, DCHS2, ABHD17A, SIPA1L1, EP300, NUP88, DUSP8, CENPN, HPDL, TNKS, FOXA2, FCGRT, NKX3-1, RANBP2, SRRM3, THOC2, PSD, FBLN1, SPATA31A6, LOC102724197, CD34, PLCH1, SUGP1, TDRKH, ADAMTS12, MPND, AKIRIN1, MRPS35, TBC1D10B, C4orf46, KRTAP10-1, PNKD, SACK1H, DENND2A, NPIPB6, FOXH1, MYO16, UNK, PCDHB5, NFKBIZ, KCNH2, HIP1, GP6, MAST4, TMEM158, PLIN1, FOXB2, NPIPB9, NEURL1, MAP3K6, PPP1R26, GNL3, OTOGL, SLC4A2, FYCO1, SYT1, E2F1, KNL1, C19orf18, LTBP4, CDC42BPG, TLE5, RECQL4, SLAIN1, WNK4, KLF10, PKN3, TSHZ3, SYT7, MUC12, ZKSCAN7, ITPKB, NEFH, CEBPD, TP53, SVEP1, ATP2A3, CCDC102A, CYP27B1, CCL27, CASKIN1, PRR23D1, NXF2, KIF4B, UNCX, ZAN, CGNL1, DISP2, EPHB3, TERF2, NGEF, MAP7D1, SPAG9, METTL25, NAV1, PPP1R3D, NCOA3, GRM1, MUC5AC, SFPQ, NFKB2, SATB1, KIF1C, DPPA4, AQP8, NOL8, KCNH4, TRRAP, AOPEP, RIPOR1, VPS13B, ARHGAP17, MSH4, KRTAP10-9, MED14, DRP2, MAGEC1, MICAL3, EIF4ENIF1, PPFIA4, STRN4, PLXND1, ENAM, GZMH, TOP1, CCDC159, OLFML2B, RPL10, TEX2, SLCO5A1, WTAP, ARHGAP31, DONSON, KCNC4, INCENP, AHI1, F12, RALGDS, ADGRB2, ATP6V0A2, KIAA1549, MCOLN1, IMPG2, CTDP1, RIMBP3C, DOCK7, COBLL1, PCSK4, PHLPP1, STK11IP, PRDM2, C19orf25, SETBP1, SYNE2, SLC5A6, SEC16A, KLHL17, PDE4C, BCL11A, GGA3, UTF1, PRR12, GPR157, LRRN4, NEIL1, KMT2A, CUX2, MLLT6, ALMS1, SCAF4, HEYL, ZZZ3, TET3, LTBP2, LMTK3, ATG4D, KIAA0319, VIPR2, PIMREG, LTBR, SCEL, VPS13D, PARD6G, ABCA2, PKHD1L1, PLXNB1, KLF6, TNXB, TMCO4, RNF166, PPP2R3A, SHANK1, GPX4, HDAC6, GRAMD1A, NPIPB15, PRRC2A, BRD4, ANKRD30A, SMTN, COL27A1, CRY2, BEST1, SCRIB, ZIC5, SHOX2, ADAMTSL4, RIPOR3, SERTAD4, RPGRIP1L, PHOSPHO1, GJA3, KSR2, CDK18, C2CD2L, WNK1, ICE1, YLPM1, TXNRD3, SHANK3, TTBK1, C8orf58, ZFAT, DBP, PFAS, KREMEN1, TXNDC5, KLF8, PRSS55, RIPOR2, XPO6, CREB3L2, ZDHHC11B, ZFP36, ZNF524, GPR151, ZC3H13, MRTFA, CGN, ADD2, BCAN, ZSWIM5, DNAH2, SAFB, MED13L, ACR, E2F4, IQCH, YEATS2, MINK1, RBM27, TGIF1, YY1AP1, DEPTOR, RC3H2, PRSS38, MPDZ, OTUD4, FOXO3, CCSER2, ZBTB48, ERCC6, SPATA31D1, SF3B1, ZBTB45, U2AF2, EVI5, SYNGAP1, SPTBN2, SMARCC1, GREB1L, RFLNB, ARHGAP29, CDKN1C, ZNF692, MAP1A, IL6, FNDC1, SCNN1D, RGS11, MGAM, SCARF2, NCAPD3, HS3ST3B1, NSD1, CSF2RB, TMEM200C, CFAP61, USP36, UNC79, JKAMP, PPP1R13B, CD300LB, TCTN3, NSMF, TNS2, DCX, DCP1A, KANK1, PCDHA13, FOXI3, BIN2, BPTF, PDPN, PIGN, BUB1B-PAK6, PHF14, NKX2-4, NXF3, CHAMP1, POM121C, B4GALNT2, CDCA8, FBXL6, LMOD2, KSR1, TPRN, HCN3, DCAF15, SMARCA1, DMRTA1, IGSF9, HELB, SAMD1, SPEM1, NBEAL1, DSCAM, TRIM16, SOX18, IGSF23, L3MBTL1, FAM171A1, KMT2C, PIP4P1, HTT, ATXN2L, PHLDB1, PER1, ADRM1, USP31, SACS, SLC6A4, ASTN2, LYL1, CARMIL2, SMPDL3A, GPR162, ZBTB8B, ASXL2, BAZ2A, MUC6, PLEKHJ1, WNK2, ZDHHC24, ZNF385C, BTBD17, SIX4, WIZ, ATF7, ATP10B, CKMT1A, COG1, SLC30A6, SNTG2, SEC31B, SRGAP3, CCDC24, ANKRD34A, USPL1, ELL, KIF5B, DGKQ, SHROOM1, TMEM191C, SEZ6L2, MAP3K10, SKIC2, ZBTB33, AMPH, MAP2, IER5L, HNF1B, OBSCN, MATK, RGMB, AGAP3, TCF7, GNAI2, TRAPPC12, BLTP1, AGT, ZZEF1, APC, SYNPO2L, IQGAP1, HIVEP2, RNF214, TBXA2R, KLF7, ATXN7L2, SMC4, BACH2, AGBL5, RIC8A, KRTAP10-7, AMDHD2, NR3C2, TASOR2, MAP4, RAD9B, SELENON, LHX8, FAM181A, SPN, KRTAP10-12, SUCO, TMEM239, SEC14L1, RALGAPB, MFSD6, SNX21, KIF5C, ZNF503, JMY, PCARE, STAP2, C4A, CNKSR2, GATA6, PRRG4, ZNF219, SPATA31C1, CACNA1I, ZHX1, CASKIN2, MDN1, CAMK2G, MUC3A, CDC42EP1, EHMT2, TCF23, SPC24, IGSF9B, ANK3, IFFO1, CCAR2, C2CD4D, WASF2, ARFGEF1, ZFHX2, PTPN6, AHSG, AUP1, AFF2, CLCN1, GPR143, DAB2IP, UNC13A, KRTAP10-4, NHLRC2, DZIP1L, KCNK10, MBD1, H1-10, KCNQ1, TMC3, MADCAM1, NET1, KIF21A, DTX3L, CRMP1, PGS1, CST3, RSPH6A, TMEM191B, COL11A1, FAM117B, HOXA3, IFI44L, PPP1R12B, SMPD1, TRAPPC8, ANKLE2, CAVIN3, GGTLC3, NAV2, SSBP2, TNS1, ARHGAP27, INO80, ERF, ARL6IP4, GAREM1, BCAR1, MUC17, DCHS1, PHACTR2, ACVR2A, NDN, FBXO44, TBX3, TBC1D22A, DBN1, CHD3, JPT1, XKR4, NYAP2, NEO1, BCL2, ANTXR1, MYO18B, AMOT, PALLD, ERRFI1, CEBPE, BZW2, SBF2, TOPBP1, BAHCC1, CPNE6, PRKX, PIK3R5, PPFIA3, INHBB, KIAA1671, PWWP2A, GAPVD1, SCAP, GYS1, NOP2, SPATA31E1, PHLPP2, SRRM1, LIPE, CD300LF, SYN1, PRKD1, PLEC, SVIP, RIMBP3, DLGAP3, ARHGEF25, BLNK, POGZ, TTC31, EIF4G1, PUS1, NCKAP5L, AARD, NHS, FARP1, FHIP1A, HMX3, CEBPA, GLB1, SELENOV, TIGD5, USP19, CROCC2, CFAP57, DOCK6, SPATA31D3, KIAA1755, WAS, CACNB1, SLC39A2, RNF167, DPY19L4, CCNF, NCKIPSD, ACAN, SPEN, SPATA31A5, MGAM2, PLK4, HLX, MED22, PPARGC1B, ADAMTS2, C2CD5, TMEM131, OTOP1, ZNF592, RPTOR, SOS2, SHF, JARID2, NACA, SSRP1, MTSS2, FTHL17, TSSC4, NHSL3, DNAJC13, SYVN1, SPATA31A3, DENND4B, PRR14, PPP1R18, CMYA5, KMT2D, TNFRSF10A, ZMAT4, SUPT20H, EVX1, MAP3K21, ECM1, C1RL, MUC19, FCGBP, EMILIN2, RUNX2, SFXN4, RABGAP1L, KERA, SPINDOC, FDCSP, PERM1, PLEKHA3, TBX19, EHBP1, ING1, KNDC1, RBM47, OTP, SLC35B2, SNCAIP, MKNK1, NPIPB8, AGAP2, S100A11, WAC, EFCAB8, ZMYND15, PRRC2C, ZFHX4, ANGPTL1, FOXS1, ZNF598, PITPNC1, MYPOP, TICRR, OTOG, SORBS2, NUCLEOLIN, LACTB, UBXN2B, AKAP10, ZC3H12A, BEND3, GK, PRDM1, IRX2, FOXE3, BNIP5, RTL8C, ZNF367, TLE1, VPS13A, UCHL3, CDX2, VSIR, MFRP, SLX4, BEND4, KLF13, PROSER1, KRTAP10-6, SPHK2, TARBP2, CDT1, AKAP1, NPNT, DLC1, HAPLN3, SMAGP, SUPV3L1, SORCS3, GALK2, SPATA7, MYO15A, USP34, PHC1, MAGEE1, USP5, SSBP3, PRR36, SSC5D, SDC3, VRTN, AKAP13, SGIP1, CCDC74A, ZBTB2, KTI12, RREB1, SOX5, PPP1R9B, ANTXRL, MYO10, DTNA, MED16, DCAF6, SRF, MYCN, L3MBTL2, PMF1-BGLAP, PRMT2IP, EIF3F, LAMP1, RUFY3, ATXN7L1, RTN2, MAPK7, BRCA2, TANC2, PDLIM7, SETD2, PTOV1, SNAP91, ADARB2, FNBP1L, CTBS, ATP1B3, HHEX, PRR14L, CCP110, AGGF1, DENND1A, PTPN12, IGSF1, ESRRA, RBP1, STON2, HECTD4, HELZ2, ARHGAP5, IRX3, VASN, CBLL2, SLC39A4, NUP133, IL10RA, POM121, MUC13, PSD4, SMO, NEDD4L, MAP1S, LRRC14, KRTCAP2, FHIP1B, NCOA6, PIP4P2, DHRS2, RIMS1, DNAH6, TACC2, ZNF579, MFN1, ZMYM3, REPS2, TICAM1, DACH1, KRTAP4-16, MEI1, DGKZ, DAPK1, SEMA6D, PLCL2, ZFHX3, SULT4A1, BHLHE40, UGT8, NIBAN2, FBXL17, ZDHHC18, LSM12, SPATA31A1, TGFBR3L, GRAMD2B, ZFPL1

Column: 41598_2017_5960_MOESM5_ESM.xlsx-Supplementary_Table_5-Unnamed_155
Caption: (PKSP) search to identify novel putative substrates of these kinases. The resulting search produced 1234**5**  Supplementary Table 5
Genes (245): APOL6, RARA, CSRNP2, ARHGEF40, MPDZ, CHD4, TEX264, ADGRF3, SPIRE1, KCNK4, KDM5D, PSMB5, SCRIB, DNAJB2, BRD10, APOC4, AP3D1, TNFRSF21, NMD3, PHF20L1, FAM171A2, CCNO, PHLDB1, CHST15, PPRC1, CNKSR1, NKX1-1, HIRIP3, OBSCN, CLIC6, NEUROD6, AKAP17A, SMTNL1, SLC4A9, RTN4, NACAD, SYMPK, SMG5, CAVIN2, ZNF236, MAST4, MBD6, SREK1, ZNF704, AFF1, KMT2A, UBE4B, UBR5, ABLIM1, DGKK, EIF4G1, ASAP1, CHD1, CHST9, SF1, ARHGEF11, PIMREG, SSH2, ABI3BP, EPHA5, SIPA1L2, DCAF1, F11, PCDH1, RNPS1, PPP1R13B, SKA3, USP35, SYNPO2L, RPS6KA3, HECW2, RGMA, STK26, PPP1R2, CUX1, PPP2R5D, DGKZ, KLF6, RBL1, TRIM8, CARHSP1, POMC, TASOR2, EPB41L1, HIVEP3, SCAF1, ZEB1, TONSL, GRWD1, C10orf71, PODXL, MBTPS1, MEFV, PLEKHG2, L3MBTL1, CDKN1B, PRX, ADAMTS10, ELK3, RNF133, INPP5J, CEACAM21, HIF3A, INAVA, NCCRP1, ECI2, ATG2A, PLEKHA6, GINS4, SLC15A2, RIN2, LTK, SLC12A5, MAP3K12, TJP2, NEUROD1, SPPL2C, PRDM1, LRRC36, MAP1B, TGM1, NAA11, TSC22D4, NFATC2, DHRSX, GMIP, CUL9, ADCY10, KIAA0232, AUNIP, CTTNBP2NL, DENND1C, NEXN, VGLL2, MBP, PRDM2, RNF215, DGKB, MXI1, GUCY2C, PYGM, DNMT1, KMT2C, ZNF428, DGKG, PLEKHG3, EXO1, LARP1, SLC24A1, DBX1, MPRIP, PREX1, CCT8L2, INO80B, FBXO24, CCDC167, CHLSN, CIROZ, DOT1L, SPIRE2, ZC3H13, FSBP, WDR90, SF3B2, AUP1, PHLPP1, BRIP1, SHANK3, ZNF541, DENND2A, LITAF, PPP1R15B, ZNF775, DNAH6, TET1, KCND3, SRRM1, AKT2, TRPC4, RTL8C, TNXB, GPALPP1, FOXH1, SRRM3, EPHA8, FAM228B, RABEP2, IRF7, PDZD2, STMN1, SETD1B, SRPK3, PATL2, MAGI3, MAST3, RPUSD1, KMT2D, SPECC1L, SOX18, GPANK1, MLIP, LCORL, UNKL, MED16, FOXJ3, KCNH3, PNKD, ITPRID2, MYO18A, FCHO1, SPATA18, ACAN, MN1, SOX13, SRRM5, MAST2, RASSF7, SCN4A, TTBK1, DOCK5, PPP1R2B, SLC17A3, SRRM2, NCOA7, LIMD1, TGOLN2, TP53BP2, RIPOR1, AFF4, BCL6B, INMT, ELK4, PHB2, LIMCH1, THRAP3, SMG9, AKT1S1, TRAPPC11, DCAF5, PTCD3, PDZRN3, NAA25, GORASP1, ZNF263, PAM

Column: 41598_2017_5960_MOESM5_ESM.xlsx-Supplementary_Table_5-Unnamed_156
Caption: (PKSP) search to identify novel putative substrates of these kinases. The resulting search produced 1234**5**  Supplementary Table 5
Genes (186): PPM1D, TENT5C, ODAD3, CD151, CNBD1, SPTAN1, DHCR24, KIT, TTC13, BCL11A, RGS22, PSMD2, OSMR, SLF1, DEF8, BCL11B, UFSP2, TRIP11, CENPF, CFAP210, N4BP2L2, SNRNP200, FUCA2, TENT5B, TMED6, OR1D5, GTF3C3, DENND2C, SRCAP, ENO4, SYNE1, WDR36, SH3BP5, RAB23, SACS, CA9, MLH1, CCDC180, RIT2, COX11, SHANK1, SPAG17, IARS2, CMYA5, NEMF, DSP, SECISBP2, CKAP5, NALCN, ATP6V0A4, KRT24, HEATR1, TOX3, ACTR8, OLFM1, FER1L5, SMARCAL1, TSG101, SPTB, OR1D4, CSF1R, VCAN, ZFYVE26, CDC37, PDE2A, DOCK9, FNIP2, THAP6, OR52B6, DZANK1, PDXDC1, MNAT1, CCDC80, GMCL2, HIVEP2, KALRN, ECT2, BCLAF3, DYNC1H1, CLCA1, STAT3, SRGAP2C, FCRL3, SHCBP1L, FRYL, FCHO2, GIMAP6, OR4C13, NUB1, C2CD3, SHPRH, ATR, BHMT2, PLS1, TXNDC16, NEK1, ADAMTS9, PRG4, IL1R1, COG7, OGT, SNCAIP, BFSP2, LRRC8B, PLXNA4, CSMD2, KATNA1, SKP1, DROSHA, ATP8A2, PIGW, ARHGAP5, CEP164, PDS5B, EDRF1, ITGAM, GMCL1, SLC35G2, CTDSPL2, POLR2B, RGL4, MON1B, POLH, HOXB4, CASD1, DDX11, UTP6, COPS5, C5, CFAP54, SPMIP6, SRGAP2B, POLK, RMDN2, KNG1, FIG4, RLF, PECAM1, SQOR, ACSL4, PLD5, EFR3B, PREX2, CDC42BPG, NPHP3, ADAMTS12, NOL8, LPIN1, ZHX1-C8orf76, ITGA3, TEC, ATRX, IPO8, CEACAM19, KLHL15, LYST, DPP10, LAT2, ACTR10, PHRF1, WDR90, SCAF1, NECTIN2, L1CAM, KAT6A, GSDME, GSTCD, NLRX1, SRGAP2, ARHGEF10L, RTN1, CTSC, ABR, PTPRK, CIAO2A, DOK1, GRIK1, C8orf76, TNPO1, DENND2A, SYNE2, CDC42BPB, CD86, ANK3, C1RL, FAT1

Column: 41598_2017_5960_MOESM5_ESM.xlsx-Supplementary_Table_5-Unnamed_157
Caption: (PKSP) search to identify novel putative substrates of these kinases. The resulting search produced 1234**5**  Supplementary Table 5
Genes (8): INHBB, IMMT, MN1, NAA15, MAP2K1, PPP6R2, BDP1, MAP2K2

Column: 41598_2017_5960_MOESM5_ESM.xlsx-Supplementary_Table_5-Unnamed_159
Caption: (PKSP) search to identify novel putative substrates of these kinases. The resulting search produced 1234**5**  Supplementary Table 5
Genes (440): ZNF324B, ZFP42, PIK3R5, CDH20, ZNF559-ZNF177, OTUB1, PAQR6, LTN1, LOX, INTS1, NVL, ZNF471, ZNF157, GTPBP6, ZNF606, AGAP3, FHDC1, SRSF7, EFCAB11, ZNF341, ATP8B4, CDK5RAP2, TRIP12, ZNF480, AMZ1, RAB22A, ZNF429, TCEA3, RANBP10, SIMC1, ZNF615, ZSCAN31, ABCC2, ZNF597, KRT19, ZNF585B, PPP1R16A, FGFR2, ZNF780B, TTC14, ZNF841, SRSF11, ZNF799, CDCA7L, TOGARAM1, PPFIA4, NCKAP5, RHOBTB3, ASCL5, ZNF836, ZNF483, ZNF699, ZNF846, FHOD1, HSP90AB1, ZNF629, ZNF486, SCN9A, NRBP1, DCAF10, KCNS1, CCNP, CDK14, ZNF544, LONP1, FNDC3B, GPR156, ZNF765, AKAP17A, NIN, EPPK1, SI, HMCN1, APPL1, NBEAL2, ZNF407, PABIR1, ZNF556, ZNF844, ZNF568, TMPRSS13, SREK1, CFAP65, LIG1, MRPL34, PLEK, CDC26, MMS22L, ZKSCAN5, ZNF316, PPP1R3E, TBX10, DOK5, ZNF133, ERRFI1, RNF157, EMSY, ZNF101, ZNF22, KCNN2, NHSL3, ZNF177, WBP11, ZDHHC1, EGR4, ZNF616, SGSH, PANK2, KIF1C, ZNF135, ZBTB17, CEP131, ZNF497, ZNF48, ZKSCAN4, LMBR1L, PPP1R14D, GRIN2D, ZNF785, ZNF236, ZKSCAN1, STAR, ZNF320, MEOX1, HLA-A, CCDC120, ZNF396, ZNF569, REPIN1, ZNF672, ZNF546, ZNF891, TTLL5, KLF3, ATXN7L1, DEDD2, PRKCG, PTGDR2, ZNF317, MUC12, ZNF275, TMEM39B, DNAJC21, RTL9, PHRF1, IP6K1, PTOV1, SH2B1, CLASRP, ZNF322, ZNF501, PPIG, FLCN, TET2, SUCO, SRRM2, ZKSCAN2, CLK2, KIF23, ZNF439, CACNA1B, ZNF146, ZFP2, SP4, GOLGA4, ZNF234, NAGS, LUZP1, CAVIN3, ZBTB39, ZNF121, GDF7, ZSCAN16, ZNF143, ZNF582, ZNF250, NPAS3, ZNF430, ZNF311, LYSMD3, ZNF808, PRMT2IP, SLC29A3, ZNF354A, MUC16, MESP2, ZNF695, HLA-B, MARK1, ARHGEF1, ZNF227, BICRA, RBAK, SPECC1L, WWTR1, FTH1, RSRC1, SLCO5A1, TNXB, MED26, ZNF787, ZNF197, TRIM29, ZNF267, YWHAB, SNAI3, MYO18A, ZNF34, DLGAP1, PRKAG3, MYT1L, BCL11A, ZNF626, CDKN1A, TNFRSF6B, HRK, BBX, CEP68, ZNF652, ZNF658, ZNF845, TBC1D16, SLC6A18, ATOH1, CEP350, THRAP3, SRRM4, SRRM1, PTCH1, AMOTL2, ZNF764, AMOT, ZNF502, RAPGEF5, ZSCAN21, ZNF383, CCDC61, HAL, GDF2, ZNF205, BIN2, BCL6B, MRPL2, ZNF184, MRPL49, ZNF345, AURKB, CATSPER4, ZNF852, GREB1, RNF212B, ZNF484, CISH, ZNF410, CACNG8, ZNF560, PHLPP2, IPO11, ZNF507, CPNE5, ZNF816, DARS2, TRIM45, UTP14A, ZNF479, ZNF436, ZNF660, HERC2, ANKLE1, ZNF334, DENND1A, ZNF600, SON, ZNF594, NAA38, ABL1, NFKB2, ZNF525, ZBTB47, NKAPL, CORO7, C3orf80, SYDE1, UNC5B, PLEC, ZNF696, ZSCAN32, CYP19A1, KLF8, CCDC92, ZIC5, LRRK2, BTN2A2, ST8SIA1, CTNND2, KIFC3, MYC, GLI1, SYNJ1, ZSCAN25, ZNF251, USP20, EFCC1, WDR90, NPHS2, KCNH5, MN1, SYT16, ZSCAN29, SPEG, SRSF12, ZNF100, ZFP37, SLC24A2, ZNF721, ZNF860, PRICKLE3, KLF12, GPR25, AIRE, ZNF28, C2CD4C, SNAI1, ZNF665, APC2, ATP10D, ANKRD63, SPACDR, ZNF701, SLAIN2, ATP8A2, GPR153, PPP1R16B, ZNF77, NARF, ZNF12, DAB2IP, ZNF678, ZNF771, ARMC2, IQSEC3, ZBTB49, DDX3Y, YWHAG, ZFP69B, ZNF558, CASKIN2, PRX, PLEKHG1, ZNF562, SCAF1, YWHAH, NR5A2, SMARCA4, DLGAP4, PIEZO2, ZNF195, CNTN4, TMEM200C, SOX4, MTMR14, ZNF333, ZNF232, ZNF613, ZNF692, TUBA1A, HLA-C, MYNN, NOL3, KCNJ11, ABCC10, ZNF358, ZNF888, UBAP1L, RBBP8NL, ALOX15, SFSWAP, ZNF83, KLF14, BTBD7, METTL16, UGT2A3, RIN3, MAP2, ZNF585A, ZNF850, ALK, KCNH4, ZNF835, CACNG4, ZNF761, TLX2, ZNF16, ZNF2, SRRM3, ARL6IP4, ZSCAN2, ZNF468, ING2, ZNF33B, DHPS, RPS6KL1, ZNF8, MAGEB6B, FAM53B, ZFP28, CEP41, NGDN, IL4, RP1L1, HIVEP1, GTSE1, ZNF778, ZNF74, PDE1B, ZNF324, ZSCAN30, ZNF774, ZNF500, PIAS4, ZNF679, RPS15A, MAST1, ZNF559, CCDC171, PABIR2, ATP6V1B1, ZNF3, YAP1, RGS3, INCENP, TCEAL1, ZKSCAN3, ZNF182, BCL11B, NRIP2, ZNF160, ZNF76, ZNF33A, ZNF441

Column: 41598_2017_5960_MOESM5_ESM.xlsx-Supplementary_Table_5-Unnamed_160
Caption: (PKSP) search to identify novel putative substrates of these kinases. The resulting search produced 1234**5**  Supplementary Table 5
Genes (101): CCDC146, DBNL, CFHR1, SACK1G, FYB1, OR4C3, LCK, PSMC4, GTF2I, TTC28, ITGA8, RBM27, FAM234B, LPXN, FILIP1L, IQSEC2, AKAP12, SDC2, PSME3IP1, SON, IDH3A, IDH3B, HEATR6, BYSL, SUGP1, IDH3G, SAGE1, DOK2, CEP350, MRPL45, AMER1, HNRNPR, DENND4C, YES1, CFH, TAMALIN, VAV1, HYDIN, WRNIP1, KIF13A, CLEC9A, OTUD7B, LYPLA1, DMRT3, DOK1, MAST4, SIDT2, LCP2, CLIC5, MECOM, MCC, FPR2, CTTN, FXYD5, DPYS, DACH2, SMG1, MAG, FYN, HDAC4, TMC5, CD3E, DNHD1, CFAP46, AASS, ATG14, VPS33A, SKAP2, PSTPIP1, LYN, MPZL3, EBF4, IMPG1, CC2D2A, SCYL1, PYGO1, SPATA31F1, ARAP1, HCK, CFAP97, SRC, NEMF, SCRIB, RNF212, RPS6KC1, LIM2, UBE2O, EIF3B, PAG1, DNAH2, FCER2, PSD, LYPLA2, ANKRD24, SH2D7, OTUD7A, DPP8, ZNF318, ABCB8, DOP1B, HTRA2

Column: 41598_2017_5960_MOESM5_ESM.xlsx-Supplementary_Table_5-Unnamed_161; 41598_2017_5960_MOESM5_ESM.xlsx-Supplementary_Table_5-Unnamed_162
Caption: (PKSP) search to identify novel putative substrates of these kinases. The resulting search produced 1234**5**  Supplementary Table 5
Genes (375): RIPK3, RPN1, PSMD2, ERCC2, GANAB, SON, CCDC77, SENP7, MAN2B2, TSR3, RYR2, CRTAC1, SLC30A4, KLHL13, UGGT1, DSTN, ERICH3, TMCO6, NHLRC1, FAR2, ADAMTS7, WFIKKN1, WSCD2, KEAP1, SLC35B2, ZNF98, RFX1, TET2, LRP1, DLGAP1, TRIM2, LARP1B, NUP210, MUC5AC, SGCZ, ROBO3, ZMYM6, AHCYL1, ZXDC, TTN, NDFIP2, P2RX4, NFIC, MAP4K1, P4HA1, CNOT6L, ADGRG4, ARHGEF4, LRP2, CUL4B, KLHL20, CREBZF, SMYD3, AADAC, RAD51, TRIM71, DSTYK, NOMO3, MED15, XRN1, TMEM183A, ATP2A3, OTOG, B3GALNT2, HACD1, PXDN, SEMA5A, FAM170B, KCNK16, PNPLA6, ATP1A1, TRIM3, KLHL5, DOCK2, ATP1A2, RNPEPL1, PPP1R3G, NIPA1, ENPP7, MYO5A, DENND6B, RHCE, KIRREL3, ZAR1L, RIMBP3B, HELZ2, PAAF1, KLHL1, LTN1, CHCHD2, CCDC9, SORCS3, TTBK1, PPOX, TMEM260, FLAD1, UCP1, MAP3K21, TNS3, ADAMTS4, ABCB8, ZNF431, LRRC38, PCDH15, FLNA, GSTT2B, SMCO3, HDAC4, EXD2, OR6C65, ABCA13, PARP10, SPATA31H1, JADE2, SUSD6, SPINT1, MICAL3, SALL3, ABCC1, CHPF, CHD1, DLGAP4, MUC19, POGLUT2, KIF1C, RHOT2, CORO7-PAM16, ATXN1, C5AR2, PRDX5, GUCA2B, ZNF469, CPT2, TRAF3IP3, SRBD1, CNPPD1, TCEA3, QSOX1, SHMT1, WDR36, BFSP1, MAP3K11, KLHL27, AADACL2, MORC3, SLC35F3, ECI1, DCLRE1C, ZAN, AMY2B, MECP2, SEL1L, FASN, ZNF862, SLC35D3, OCRL, PNPLA8, STRA6, AMY1B, KLHL9, ARHGAP33, DLGAP2, TOP2A, ITGA5, CD46, TYSND1, PAM16, PTPRT, APC2, BCAN, COL1A1, ICE1, FLOT2, STARD9, NEURL1B, MCF2L, NOMO1, AMY2A, NLRX1, SLC39A3, DMXL2, SCN1B, UNC80, EGLN2, SLX4, JAK3, SACK1D, PCDHAC1, PIGQ, KLHL17, DOCK5, MIB2, CHCHD10, SUPT20HL1, KLHL3, FBXO10, ATP6V1H, TET3, TRPM4, NFKBID, JADE1, KLHL4, SLC25A47, LRBA, ACSF3, FCGBP, GSG1, PAX1, BPNT2, KLHL18, PILRA, PARP14, SLC26A9, ABRA, KLHL8, FAM170A, PSME1, MPP3, MED14, KPNA7, CARS2, IGSF9, PLEKHG4B, SPMAP1, RIMBP3C, PCDHB4, HSPD1, ZSCAN9, MEI1, LOC400499, RHD, GSTT2, KIF16B, JADE3, DENND5B, TMEM165, NUDT17, HACE1, ATP1A3, PDLIM7, BCAM, SEMA6D, USP31, PROCR, TK1, STX18, HERC5, IQGAP2, PCGF6, HERC1, ADAMTSL3, EPHA2, TEX2, NUP98, KLHL32, MACROD1, KLHL36, TGFBRAP1, GRIN2D, NUP210L, NACC2, NHERF1, TMEM245, ITGAD, EPHA10, NPC1L1, PRDM10, FKBP1A, CFL1, TCP1, BFAR, ZMYM4, DYNC1H1, GDPD3, MRPL34, CLMN, ATP11C, SLC13A1, MYO15B, RRM1, SYNGR1, CHP2, PAQR7, CNOT6, ZDHHC22, ORC4, NOMO2, SNUPN, CYP26C1, AHNAK, GSS, RHBDL3, ATMIN, ERN1, ACD, BAP1, DOCK1, IQGAP3, OR6C75, KLHDC8A, IQGAP1, KMT2C, PSD, MFSD12, SPTB, CTCFL, PTPN3, DLGAP3, TGM6, CACNG8, SYNDIG1, SOX8, SYNRG, SP4, ZNF276, ATXN10, MYO1C, PI4KB, NEURL4, COX6A1, AIFM1, CHD2, LAMA5, AGPAT5, NUDT5, SP2, POLQ, LRRC4B, GPHN, ATP11B, DZIP1, SIPA1L1, CARNS1, PSMD5, ATP12A, RYR3, NAALAD2, ACR, RIMBP3, C14orf93, APOBEC3C, EARS2, ENTPD7, L3MBTL2, KLHL41, ATP7B, RHCG, TMEM229A, NEMP2, IVNS1ABP, SLC27A1, ATG2A, RHAG, SLC6A9, ITGA1, COL3A1, HBM, AP2M1, LRFN3, ADSS1, HMCN2, SLC26A5, CEND1, BCO2, AMY1A, CADM2, PFAS, CGN, CARMIL1, RPSA, ARMC6, TMEM132A, AFMID, RYR1, ABCD3

Column: 41598_2017_5960_MOESM5_ESM.xlsx-Supplementary_Table_5-Unnamed_163
Caption: (PKSP) search to identify novel putative substrates of these kinases. The resulting search produced 1234**5**  Supplementary Table 5
Genes (155): CYLC2, CD52, SKAP2, TMEM230, MARK4, PAK2, CACTIN, TNKS, PDCD1LG2, TIAM2, PHAX, PAK3, VSIG2, EDC4, NUAK1, STXBP5L, ROCK2, ATL2, AMN1, DDX20, LMO7, MGA, PRKAA1, SPATA31C2, KMT2C, CFAP97, UTP14A, GPR153, HRH1, SIK1, SH2B1, NKAPL, USP32, ZFYVE26, TSLIG3A, USP4, MARK2, CACNA1G, ITIH2, VWA8, MUC3A, BRSK1, LAMA3, SETDB2, QSER1, SENP7, DDX49, HEATR5B, TOPAZ1, PRKAA2, ACTN2, EFCAB3, TMEM169, SLFN13, SAXO2, SPECC1L, UTP14C, RB1CC1, MUC16, MAST1, GRIN1, SPATA31A6, CCM2L, TSSK3, UNC80, MARK1, RIN2, OR5AP2, NKD1, IL1A, SCRN3, CLASRP, SIK2, PTCHD4, POU2F1, MCC, TMEM209, REV3L, PGGHG, RBBP8, SPATA31A5, MYO5C, WNK3, SPATA31C1, ZNF281, MREG, USP6, MAP2, TSKU, ZSWIM8, SPATA31A7, RP1L1, KCTD8, OR5AS1, CCSER2, RGS9, JAK1, FH, NEDD4, CFAP20DC, SNRK, UBE4A, OR5B21, VWA5A, SLC3A2, FOXP2, PRKAG1, SPATA31A3, CASS4, PPARGC1B, ZFHX2, ZNF142, SCG2, DCLK2, TPP2, CHD9, NEURL1B, CAMSAP1, SRSF7, FKBP9, PARVB, LPIN2, NFATC4, PLA2G4B, SPATA31A1, LASP1, GFPT2, DLGAP4, NUAK2, SLC6A19, PAK1, OLFM1, OR5T3, TNFRSF25, CLMP, ASXL1, AHDC1, ARFGAP3, MUC6, BSCL2, LOC102724428, SETD1A, EIF2AK3, MAP3K11, SEC61A1, RNF111, PCDHGB7, SUSD4, MASTL, KIRREL3, BRSK2, GRAMD2B, HNF4G, OR5T1, ROCK1

Column: 41598_2017_5960_MOESM5_ESM.xlsx-Supplementary_Table_5-Unnamed_164
Caption: (PKSP) search to identify novel putative substrates of these kinases. The resulting search produced 1234**5**  Supplementary Table 5
Genes (5): CFTR, PYGB, PPP1CA, TMEM161A, PYGM

Column: 41598_2017_5960_MOESM5_ESM.xlsx-Supplementary_Table_5-Unnamed_167
Caption: (PKSP) search to identify novel putative substrates of these kinases. The resulting search produced 1234**5**  Supplementary Table 5
Genes (527): GABRE, TUBB3, LAMA3, NUFIP2, DYNC2LI1, COASY, ZNF804B, STON2, FOXC1, ZNRF1, MAPKBP1, NCKAP5L, ZSWIM8, DDAH1, TMEM131, SPRED1, DNAAF5, ITPR1, APH1B, CTTNBP2NL, FAM86B1, ITGAM, IARS2, AFAP1L1, ITGAX, CCDC88A, FCRL3, STRIP2, ZNF410, TDRD9, OR5M8, CATSPERD, GIGYF1, ZNF184, XCR1, HAUS8, PRKDC, TUBB4B, SAT1, SCN9A, E2F5, FOXO1, MYO1F, TPRN, ARFGAP3, GFM2, KIF21A, S100A5, NRIP1, CYP4F12, PLEKHA7, POTEA, TUBGCP2, CHD5, UBALD2, WNT8A, TUT1, KLHL36, NDST3, SMYD4, ASH1L, LRRC56, ALDOB, RAB9B, SLC15A2, TSBP1, PUM3, LAMC2, GAREM2, MYO18B, ARL6IP5, ASPH, FPR1, GARIN4, JAK2, SHOC1, CLPX, CCDC9, GREB1L, TCOF1, HIVEP2, CDC27, OBSCN, CDC20, ZNF786, ZNF404, IRAG1, PURB, TUBB1, HIP1R, RNF175, EYA2, TUBB2A, TNFSF12-TNFSF13, ELK3, SACS, HPSE2, SHCBP1L, ZFR2, NAGK, DMXL2, CBS, OR5M3, TEX9, FOXF2, PIWIL1, FKBP15, CCN1, C1orf115, CALB2, ISG20L2, TRPM6, SCUBE2, MAP9, PARD3, MAP7D3, TRIM14, MRPS6, CCDC181, UPF3B, NRG3, BAZ2B, SYNJ1, C4orf50, ADAM12, PARP3, ZNF17, ABHD17A, ZNF669, NOL4, SYCP2, NAALADL2, DAAM1, MUTYH, COXFA4L2, NRBP2, ZMYM4, OCEL1, ITGA7, ZNF70, CDCA2, SDK1, ARMC10, NTRK1, PTPRF, COL6A6, ITPKB, SPAG5, IGSF3, NLRP1, PPFIA1, CHD1, CCDC146, ANK3, SMCHD1, DAG1, FBXO38, MTSS2, MYO18A, CADPS2, NDST4, TRIP12, GUCY2D, FAM227B, ITGAD, ZNF524, LRRC24, ANKMY1, CCDC66, HCN4, MAGEA1, ACVR1C, ZC3H3, PAK1IP1, HACE1, NDUFA11, RIMOC1, ARL13B, STAT2, ANK2, TUBB6, ZNF319, NOP14, DSEL, ABCC4, ASIC4, KMT2A, NTF4, CCDC106, DIABLO, HSD11B2, USP17L13, TCEANC, KDM4B, CLPB, ROBO4, C2CD2, NDUFAF1, LIN28B, BICRAL, GARIN2, KMT2C, IRF2BPL, ZNF543, CXADR, ANGPT4, RGS1, WDR97, C6orf136, BNIPL, RPN2, MZF1, TAF1, ATP10D, USP17L7, CABIN1, GATA1, MTCL3, SLC25A22, OR8A1, TMC2, MPPE1, ATPAF1, ACACA, CENPE, ACACB, CHURC1, GGNBP2, DNAH3, THBS2, NRK, TAF1C, LRRC3C, JARID2, CELSR3, MYH13, EME1, PWP1, NUMA1, IFI16, GJA5, PAPOLB, MED24, RPAP1, C1orf87, TBC1D5, TRIL, LOX, PURG, TUBB8, ZNF132, P4HB, SLC25A19, COL19A1, TUBB, ZNF436, PARD3B, SIRT3, ZNF396, UBASH3A, ANKRD24, VPS50, PDE6A, HTR6, DOK1, SLC25A18, TEP1, RP1L1, ITGB1BP1, GSDMC, BIRC6, SFMBT1, C10orf88, SVIL, ADCK2, B3GNT9, LRRC73, TTC29, MFSD2A, TUBB2B, OPTN, HIF1A, EXO1, CARMIL2, TXNDC9, KANK3, MTBP, MBOAT7, NKX2-1, FIRRM, ALG12, LRRC74B, CATSPERG, C8orf89, ICE2, SLC22A8, LETMD1, SPIRE2, PRDM8, USP54, XIRP1, SLC7A3, MAST1, KCNQ4, BAHCC1, CRTC3, KCNT1, CAPN15, NGLY1, ARHGEF10, AP5S1, ANK1, ACOXL, ZBTB7B, EMSY, NAA40, DST, ALG9, SLITRK5, MAGEA3, ZMYND11, HCCS, ZNF879, BCR, ACBD5, PSEN1, ZNF581, HES6, CACNA1F, C8A, ATP6V0A1, KRT82, TFAP4, KCNG4, EPRS1, ABCG2, IL5, NEK10, PKN1, ALMS1, COL4A6, FEZ1, LMO7, ITIH6, MRPL27, CACTIN, SPOCD1, KALRN, PALD1, RGS9, PRRC2B, SEMA3D, WIZ, ZNF518A, PLEKHS1, MFSD2B, PDK1, DMBX1, DCAF12L2, OR4K15, PODN, GPLD1, CALD1, TLR1, TRIP11, RTKN, CTDSPL, CARD14, ZFHX4, MAN2C1, KIF6, PIK3R6, FLCN, PCLO, DBF4B, GTF2IRD2B, MSH5, ZNF250, KCNF1, AP5B1, CATIP, COMMD1, GARRE1, ERN1, AIFM3, FAM184B, CADPS, ZNF500, TRIM64, ACTL9, AGL, AGTRAP, ZNF264, SCAF1, ZNF124, SLC67A1, FAM234A, AAMP, IL5RA, ACVRL1, ELMOD3, TRPM8, XIRP2, ATXN7, YY2, ROS1, BEND7, ABCC10, HUWE1, USP2, ANKH, ANKFY1, OR9K2, BICC1, SRRM4, POLR1F, DAGLA, RBM15, CASKIN2, SLC30A4, BICRA, DENND4A, MYNN, TTF2, RAPGEF4, PRKAB1, ZNF684, KCNG3, TCF4, ZSCAN22, PCDH7, MYLK2, MLKL, MS4A6A, RANBP6, CNOT9, NCKAP5, GJA8, NMRAL1, ARHGEF1, RTCA, NSUN2, BOD1L1, EHMT1, DTL, ESYT2, PRR5, TRIM64B, SIKE1, ABL2, NLRP14, MTCL1, LIME1, C6orf47, RELN, ATP6V1H, ZFP3, MKNK2, ATP13A1, ZSCAN10, BLNK, TNP2, TMEM45A, TNFSF12, GALC, NFE2L1, NPR2, ZNF358, SMC4, PDE6B, TNFRSF12A, LIX1L, LLGL2, SLC30A3, SHD, TTN, MYO15B, APBB2, OR4K14, ZDHHC11B, MAGEA4, RUNDC3B, GRIPAP1, POLD3, RABEP1, KIAA0319L, MAEL, NIN, C18orf63, EBF2, VDAC1, HCRTR1, REM2, TTC3, SP7, ABCA3, MYO1E, ASAH2, CCPG1, ASXL1, THADA, EARS2, TUBB4A, SCMH1, PTPN6, LSAMP, SNX19, HSD17B2, MND1, AR, CABP1, TWIST2, GPR151, RICTOR, FAM107B, MAPK14, REST, ZNF517, CCDC88C, KIAA2012, CPSF1, KLHDC9, DNAJC6, ZNF281, COL1A1, CACNA1D, ZNF263
